Paper: PMC8596730
Source: Rummagene, which extracts columns of genes from supplementary tables. Genes are given as human symbols even where the study used another organism, and not in the table's order.

Column: EXD-30-1650-s001.docx-0-Biomarker
Caption: cohorts, and increasing the number of analytes measured in AD samples for JAHG (Figure **S1**)  Figure S1: Cluster reproducibility methodology for atopic dermatitis patients alone. Figure S2: Heatmap and t‐SNE analyses of atopic dermatitis patients alone. Figure S3: a) MCP‐3, b) IL‐6, c) IL‐5, and d) IL‐17a were consistently identified across multiple testing platforms as distinguishable signature proteins for the high inflammatory subgroup in JAHG cohort. Figure S4: Ultrasensitive measurement of IL‐13 by Quanterix Simoa assay confirms our Luminex‐based observation of: a) IL‐13 upregulation in patients comprising JAHG’s high inflammatory subgroup and b) correlation of baseline IL‐13 protein levels with disease severity (cor=0.47). Figure S5: JAHG cohort cluster associations with disease skin severity. Figure S6: Representative scatterplots of top analyte correlations with skin disease severity (EASI score). Figure S7: Ranking of fold changes between Cluster 2 (High Inflammation) and Cluster 1 (Low Inflammation) for all examined biomarkers  Click here for additional data file
Genes (73): TNFSF14, CXCL3, CXCL1, IFNG, CCL2, CCL11, CD40, TNFRSF9, S100A12, CSF1, CD5, CSF2, KITLG, SULT1A1, CCL25, IL4, IL17C, TNF, CCL23, TNFRSF11B, TNFSF11, VEGFA, IL13, CXCL9, TNFSF10, IL2, AXIN1, CST5, IL12B, IL17A, CD6, CSF3, CDCP1, CXCL6, IL5, CCL17, SLAMF1, IL6, CCL20, IL15, IL10, CXCL5, EGF, CCL28, FGF19, ADA, IL20RA, IL22, IL31, OSM, CD244, IL3, IL18, NTF3, SIRT2, IL10RB, CCL19, IL10RA, MMP10, IL9, CCL3, FGF2, CCL13, CCL4, CXCL10, CCL7, NRTN, IL7, S100A9, CXCL11, CD274, TNFSF12, HGF
